Paper: PMC11219629
Source: Rummagene, which extracts columns of genes from supplementary tables. Genes are given as human symbols even where the study used another organism, and not in the table's order.

Column: ti-37-11336.nxml-TABLE_1-Name
Genes (27): FGF4, NGF, CCN2, FGF1, IGF1, FGF2, FGF23, HDGFL3, PDGFD, EGF, VEGFB, FGF18, LTBP1, FGF5, VEGFA, FGF7, PDGFC, IGF2, VEGFC, HGF, HDGFL1, PGF, FGF22, TGFB3, FYRD1, TGFB1, FGF16
